Paper: PMC4562180
Source: Rummagene, which extracts columns of genes from supplementary tables. Genes are given as human symbols even where the study used another organism, and not in the table's order.

Column: JIR2015-909406.nxml--Commercially_available_Luminex_assays
Caption: and unadjuvanted vaccines or TLR-agonist positive controls, using a harmonized set of immune readouts (**Table 2**)  Harmonized minimum data set of immune parameters for cross species evaluation of responses to adjuvanted vaccines and TLR agonistsIL1βIL6IL8CXCL10CCL2IFNαTNFαSerum amyloid AGAPDHRPL32
Genes (11): CCL5, IL10, IL13, IL17A, IL1B, IL2, IL3, IL4, IL5, IL6, IL9

Column: JIR2015-909406.nxml--Bespoke_qPCR_plasmid_calibrants_for_ferrets
Genes (9): CCL2, CXCL10, CXCL8, GAPDH, IFNA1, IL1A, IL6, RPL32, TNF
